Source: Rummagene, which extracts columns of genes from supplementary tables. Genes are given as human symbols even where the study used another organism, and not in the table's order.

Genes (22): MMP9, TNFRSF10A, B3GLCT, CFI, SLC16A8, TGFBR1, C9, C3, CFH, RAD51B, CIMIP1, ABCA1, CNN2, ARHGAP21, VEGFA, ACAD10, LIPC, COL4A3, TRPM3, APOE, CETP, COL8A1
Column: iovs-61-14-17_s004.xlsx-Blatt1-Suppl_Table_S4_Sensitivity_analysis_matched_regression_analysis_of_all_age_groups; iovs-61-14-17_s002.xlsx-Blatt1-Suppl_Table_S2_Univariate_regression_analysis_of_all_age_groups; iovs-61-14-17_s005.xlsx-Blatt1-Suppl_Table_S5_Regression_models_in_the_different_age_groups; iovs-61-14-17_s003.xlsx-Blatt1-Suppl_Table_S3_Overview_of_52_SNPs_and_results_primary_analysis_in_Fritsche_et_al
Caption: these factors (n = 885 for all age groups). These analyses showed comparable results (**Supplementary Table S4**)  Supplement 4

Paper: PMC7745630
